Paper: PMC7105465
Source: Rummagene, which extracts columns of genes from supplementary tables. Genes are given as human symbols even where the study used another organism, and not in the table's order.

Column: 41420_2020_250_MOESM8_ESM.xlsx-mtDEPS_overlap-Unnamed_1
Caption: in Ppt1−/−, Tpp1−/− mouse studies, and CLN3/CLN5 interaction partners has been identified (Supplementary Table **S4**)  Supplementary Table S4
Genes (17): AK2 CALR CHCHD3 CLIC4 DLST ECI1 ENO1 GANAB HKDC1 MDH2 NDUFV2 PITRM1 SLC25A3 SPNS1 VAT1 VIM YWHAQ

Column: 41420_2020_250_MOESM6_ESM.xlsx-HEK_293T_Dataset-Gene_symbol
Caption: (mtDEPs); among these 46 mtDEPs were down-regulated and 16 up-regulated (Fig. 1a). Supplementary Table **S2**  Supplementary Table S2
Genes (62): ABCB6 ACAD9 ACLY ACO2 ACOT13 AK2 ALDH18A1 ANXA6 ATP5MG C1QBP CALR CHCHD3 CLIC4 CNPY2 COX17 COX6C COXFA4 CYCS DLAT ECI1 ENO1 FKBP4 FUNDC2 GANAB GFM1 GRPEL1 GRSF1 HSD17B10 HYOU1 IDH1 IDH3A KRT5 MDH2 MRPL47 MRPS2 MRPS23 MTHFD1 MYL6 NDUFB11 NDUFS6 NDUFS8 NIPSNAP2 P4HB PGK1 PITRM1 PKM PMPCB PRDX5 PYCR1 PYCR2 RAB35 RPS9 SLC25A3 SPNS1 SSBP1 TIMCC TRMT10C TXNDC12 UBA1 YME1L1 YWHAQ YWHAZ
